Paper: PMC3338262
Gene lists read by software from the paper's tables and supplementary files (Rummagene). Names were converted to human gene symbols, whatever the organism studied; row order is not kept.

Column: 215.nxml--Genes
Caption: other SNPs in the TD region (see Materials and Methods) had P < 0.01 (**Table 2**)  Top 10 SNPs in each test with regional signals of TDNELL1SLC44A5GAS2, SVIPPYROXD1, RECQL, GOLT1BACPL2NPAS3SUPT3H, MIR586, RUNX2CUGBP2AGXT2L1EBF4SYNPO2RCL1, MIR101-2H3F3CHMHB1STX76iSLC28A3
Genes (12): CELF2, EBF4, ETNPPL, H3-5, HMHB1, NELL1, NPAS3, PXYLP1, SLC28A3, SLC44A5, STX7, SYNPO2
